Paper: PMC2946294
Gene lists read by software from the paper's tables and supplementary files (Rummagene). Names were converted to human gene symbols, whatever the organism studied; row order is not kept.

Column: 1471-2350-11-135-S2.XLSX-ncbimapBuild_37_1_9_ugHs_0K-Symbol
Caption: She had a potential ASD locus extending from 9p**2**  Additional file 2Supplementary Table S2. Potentially important genes in the duplicated area  Click here for file
Genes (19): ATP5PD, BHLHE41, DMRT1, DMRT2, DMRT3, DOCK8, EIF1, FOXD2, FOXD4, FOXD4L1, FOXD4L4, GPS2, KANK1, KCNV2, SMARCA2, VLDLR, ZNG1A, ZNG1E, ZNG1F

Column: 1471-2350-11-135-S1.XLSX-Genes_in_Duplicated_Area-Symbol
Caption: The NCBI Map Viewer revealed that the duplicated area encompassed 38**1**  Additional file 1Supplementary Table S1. Genes encompassed in the duplicated area  Click here for file
Genes (195): ACER2, ACO1, ADAMTSL1, AK3, ALDH1B1, ANKRD18A, ANKRD18B, APTX, AQP3, AQP7, ARHGEF39, ARID3C, ATOSB, B4GALT1, BAG1, BNC2, BRD10, C9orf72, CA9, CAAP1, CCDC107, CCDC171, CCIN, CCL19, CCL21, CCL27, CD274, CD72, CDC37L1, CDKN2A, CDKN2B, CER1, CHMP5, CIMIP2B, CLTA, CNTFR, CNTLN, CNTNAP3, CREB3, DCAF10, DCAF12, DCTN3, DENND4C, DMAC1, DMRT1, DMRT2, DMRT3, DMRTA1, DNAI1, DNAJA1, DNAJB5, DOCK8, ELAVL2, ENHO, EQTN, ERMP1, EXOSC3, FAM219A, FAM221B, FANCG, FBXO10, FOCAD, FREM1, FRMPD1, GALT, GBA2, GLDC, GLIPR2, GLIS3, GNE, GRHPR, HACD4, HAUS6, HINT2, HRCT1, IFNA1, IFNA10, IFNA13, IFNA14, IFNA16, IFNA17, IFNA2, IFNA21, IFNA4, IFNA5, IFNA6, IFNA7, IFNA8, IFNB1, IFNE, IFNK, IFNW1, IFT74, IGFBPL1, IL11RA, IL33, INSL4, INSL6, JAK2, KANK1, KCNV2, KDM4C, KIF24, KLHL9, LINGO2, LOC730098, LRRC19, LURAP1L, MELK, MLANA, MLLT3, MOB3B, MPDZ, MSMP, MTAP, MYORG, NDUFB6, NFIB, NFX1, NOL6, NPR2, NUDT2, OR13J1, OR2S2, PAX5, PDCD1LG2, PIGO, PLAA, PLGRKT, PLIN2, PLPP6, POLR1E, PRDX1, PRSS3, PSIP1, PTPRD, PUM3, RAB35, RANBP6, RCL1, RECK, RFX3, RGP1, RIC1, RIGI, RLN1, RLN2, RNF38, RPP25L, RPS6, RRAGA, RUSC2, SAXO1, SH3GL2, SHB, SIGMAR1, SIT1, SLC1A1, SLC24A2, SLC25A51, SMARCA2, SMU1, SNAPC3, SPAG8, SPATA31F1, SPATA31G1, SPATA6L, SPINK4, SPMIP6, STOML2, TAF1L, TEK, TESK1, TLN1, TMEM215, TMEM8B, TOMM5, TOPORS, TPD52L3, TPM2, TRMT10B, TTC39B, TUSC1, TYRP1, UBAP1, UBAP2, UBE2R2, UHRF2, UNC13B, VCP, VLDLR, ZBTB5, ZCCHC7, ZDHHC21, ZNG1A
